Paper: PMC12311239
Gene lists read by software from the paper's tables and supplementary files (Rummagene). Names were converted to human gene symbols, whatever the organism studied; row order is not kept.

Column: Table2.xlsx-Sheet1-Androgen_Response
Genes (100): SCD, PTPN21, AKAP12, RAB4A, UBE2I, PIAS1, ABCC4, PDLIM5, UBE2J1, ADAMTS1, CAMKK2, ZBTB10, XRCC6, KRT19, HSD17B14, BMPR1B, PTK2B, GUCY1A1, H1-0, CDC14B, SGK1, B2M, VAPA, IQGAP2, ZMIZ1, NDRG1, TSC22D1, SELENOP, ITGAV, ELK4, NCOA4, TMEM50A, SAT1, RRP12, HERC3, ELOVL5, CCND1, HMGCR, ARID5B, SPCS3, INSIG1, HMGCS1, SLC26A2, GPD1L, ELL2, PLPP1, SLC38A2, ABHD2, DBI, APPBP2, SEC24D, B4GALT1, MAP7, ACSL3, HPGD, MERTK, SPDEF, MAK, INPP4B, PMEPA1, CCND3, DHCR24, MAF, NGLY1, SORD, AZGP1, ADRM1, TPD52, AKT1, KLK2, SRP19, PGM3, TMPRSS2, ACTN1, FKBP5, KLK3, IDI1, LIFR, PA2G4, HOMER2, STEAP4, XRCC5, UAP1, TNFAIP8, RPS6KA3, GNAI3, NKX3-1, MYL12A, DNAJB9, CENPN, LMAN1, STK39, ANKH, SMS, KRT8, GSR, CDK6, ALDH1A3, SRF, FADS1

Column: Table2.xlsx-Sheet1-Androgen-induced_genes
Genes (265): ERN1, PPFIBP1, GDF15, ORM1, ANK1, INSIG1, ANKRD29, CFAP91, UGT2B28, LAT2, NNMT, AQP10, TNFAIP3, BCAP29, IGF1R, KLK3, MPZL1, CENPN, IRS2, SLC45A3, KLK12, GAPT, SNCA, MSMB, BMPR1B, SPCS3, CSRP2, GLRX2, ATAD2, NECTIN3, PRKCH, SLC16A6, SCD, MAK, SLC38A4, STRADB, ODC1, SLC2A4, GNE, CCN4, SERPIND1, AGAP2, TG, MAF, SLC2A14, SLC43A1, POLE, LRP4, APLN, MBOAT2, ST8SIA2, CSGALNACT1, OTULIN, TRIM48, MICAL1, ACTG2, RSPH9, UGT2B4, NDRG1, OTULINL, TMEM121B, IL20RA, FHL2, AMD1, ATRNL1, TGFB2, TMEM200A, ADIPOQ, KLF15, ERRFI1, ATP1A2, CTBP1, TMEM100, LDLR, KRT19, NANOGP8, GRIN3A, INPP4B, LRIG1, MYCL, ORM2, MSMO1, THSD7A, WHRN, TM4SF18, OR2W3, TRPM8, CUX2, LCK, FABP5, DEFB129, SNAI2, ANGPT2, SPDYA, HMGCS1, PPP1R3C, RFX6, SPOCK1, TRIM63, UBE2J1, KLF4, HHIPL2, TMCC3, S100P, DCHS2, KRT8, WIPI1, LPAR3, C12orf42, FASN, IL10RB, TMEM204, ACSL3, SLC26A3, CLDN8, NKX3-1, RAB3B, RHOU, ATP10A, MTMR9, LRCH1, PLOD2, UGT1A6, TMPRSS2, FKBP5, GNB4, CTNNA2, AGR3, PPP1CB, FDFT1, CBLL1, SMS, CDK6, PTN, SLC2A3, LOX, HOMER2, STK17B, ALDH1A3, LIFR, ABCC4, ERO1A, WWTR1, ACAD8, DBI, LONRF1, KCNMA1, HSD17B2, DHCR24, SHROOM3, AKAP12, TBX15, FZD5, FADS2, KLF12, FYRD1, IFI6, ARG1, SLC41A1, MNMIP1, MERTK, SLA, LAMA1, PTCRA, RUNX1, LMAN1, KLK2, NCAPD3, CORO2A, CYP4F12, HSPA2, ARSG, FZD8, ST6GALNAC1, NR4A1, ENTREP1, ELOVL7, PGM3, ADARB2, CXCR4, PTPRN2, ATP8A2, DIPK2A, SGK1, CADM2, TGM2, NNT, SDK1, ECSCR, HPGD, TMPRSS11E, EMP1, STK39, UCHL1, SEC24A, TPD52L3, CHRNA2, PAK1IP1, SORD, GNMT, TAFA4, ANKRD37, ADH1C, MYH7, FNDC3B, F5, DOCK11, PGC, NIBAN1, CALHM1, FOXG1, PFKFB2, DOCK8, SLC15A2, MALT1, SDR9C7, ELL2, RHEX, SQLE, WFDC5, C1orf21, EAF2, FADS1, PTPN21, CNTNAP2, RNF148, AGR2, PHLDB2, SPTB, BHLHA15, PEAR1, LSS, VLDLR, SLC22A3, TACSTD2, NPPC, SAT1, MYBPC1, FGFR3, SNX25, MOGAT2, SLC35F2, ADAM7, ANKH, SPAG17, PMEPA1, PLA2G5, SYT9, TARP, COL12A1, SPARCL1, MPC2, CADPS2, TM4SF1, SIGLEC5, PNLIP, ZBTB24, NBL1, PTGER4, ANXA1, STEAP4, PLPP1, KRT18, MCCC2, PHF8

Column: Table2.xlsx-Sheet1-Androgen-repressed_genes
Genes (231): ZMAT1, STXBP6, ADCY7, TRIB1, SLC6A4, CBLN2, MMP26, GRB10, MYT1, SPEG, CHRNA3, SLC60A1, KATNAL2, PLGLB2, ACKR3, AKR1C3, CTTNBP2, GSC2, SLC9B1, ZNF462, ENC1, IL36G, H4C3, RANBP3L, GPA33, PELI2, CCDC83, GPER1, OSR2, OLFML2A, HOXA7, TMEM38B, ATP1B1, UNC5B, CAPS2, IRAG1, IL1RN, GASK1B, LRRIQ3, DENND2C, MCTP1, MAN1A1, EFHC2, MOV10L1, NIPSNAP3A, TP53INP1, IGFALS, SLC24A4, PGM2L1, TRIM45, HS6ST2, REEP1, EMCN, MMP16, CDH26, FOLH1, PBX1, BEND5, DDC, NFE2, IL1RAP, PTPRB, HOXC12, SYT13, SLC44A1, CERK, TRPS1, BCHE, EBF3, OPRK1, UGT2B17, ROR2, A2M, TTC3, ZNF345, TMTC3, CAMK2N1, HOXA13, PARP8, USP27X, TLL1, TAFA2, TSPAN8, TLR5, RFX3, ANP32E, RFX7, CHMP4C, ZBTB43, AKAP14, APCDD1, COL5A2, FAM13A, SI, STOX1, AKAP13, SLC12A2, GBP3, PLAG1, AMIGO2, ACR, UGT2B15, OTUD3, MID1, GGA1, PLD1, IL1B, MATN2, NTN4, FBP1, GLI3, CAMK2D, CEP68, MYLK, KCNC1, AKR1C1, SSBP2, RALGAPA2, HNRNPUL2, PTPRT, NIPSNAP3B, MBOAT1, LRRN1, N4BP2L1, ST7, DOCK10, ABCA12, RGS20, C1QTNF3, ARHGEF10, RASSF8, SLC7A5, CCDC80, FRAS1, GLIPR1L2, EPC1, GARNL3, ANKRD36B, SLITRK3, CNBD1, ARHGAP20, RASSF4, COL8A2, KRTDAP, SNRK, LUM, PCED1B, SYNE2, NXPE1, MECOM, COL3A1, SLC5A3, IL17RD, MBNL3, VMP1, SLX4IP, NEK1, ANTXR1, ZC3H11A, NAV3, ZYG11A, IRX5, SLC6A13, APC, CTBP1, GABPB2, CRYGS, HOXC8, GASK1A, ABCA1, DIO1, BEST1, ZNF365, SLC30A4, GCG, PA2G4, RASSF5, UTS2B, SORL1, BMX, KANK4, APPL1, EPS8, MANEA, CDH18, PIK3R1, SPTLC3, SRCIN1, LRRC31, PLAT, H4C13, GRIK1, ADGRG6, TEP1, PLEKHS1, PCDH11Y, JMJD1C, FN1, SLC35F3, CAMK1D, LTN1, DNAJC21, MET, TLN2, ADAMTSL4, CCR7, STXBP5L, PIK3R3, SYTL2, PLA2G2A, LRRC37A3, ST6GALNAC5, BARD1, COL16A1, CNTN2, EFHB, TLR1, CILP, ASZ1, NR3C2, PDE4DIP, KITLG, CCDC85A, MYOZ3, TSLP, NCOA7, BCL2, ELAPOR1, TAL2, MS4A8, SHC4

Column: Table3.xlsx-Sheet1-elements
Genes (277): DST, SCN7A, COL4A4, CPVL, CD38, ACTG2, GLT8D2, SMCO3, RAD54L, TSLP, ECHDC1, FHL1, PCP4, RGS22, RFPL2, ITGB8, MPPED2, IGFBP6, RSPO3, MNDA, CLXN, FOSB, ATP8B4, PLN, MSMB, THBS4, SLC14A1, PLG, CABCOCO1, EYA4, GPM6A, GHR, SFRP2, SNCA, ACTBL2, NUDT10, DIXDC1, RGS18, GALNT12, SLC22A3, NR4A3, FGF2, HBB, PTGS2, KCNMA1, PGR, CHP2, CDKN3, ITIH5, COL1A2, PLCL1, PTCHD1, ESR1, HNMT, KRT15, PDE5A, TMEM47, TSPAN2, ATP1A2, DACH1, NEXN, KLRB1, COXFA4L3, PWWP3B, MKX, JCHAIN, RBFOX1, ST8SIA1, SLC6A14, SLC30A4, COCH, DMRTA1, OLFM4, COL14A1, CCK, GPR87, SCRG1, PLA2G4A, BNC2, WFDC1, SOX14, CD3D, FAM135A, KRABD1, CX3CR1, SFRP1, SPOCK3, DES, ACP3, SELP, AMH, RLN1, MOXD1, OR51E2, PCDH18, ISL1, CYP39A1, RERGL, FOXP2, SLC38A11, MS4A2, CXCL11, CCDC178, PRUNE2, PCDH10, PLP1, UNC80, PCOLCE2, PTN, TCEAL7, HSD17B6, FLRT3, MYOC, HBD, PDZRN4, AZGP1, PDE11A, IL13RA2, S100B, PTGER2, C1QTNF7, CPA3, FGFR2, STAC, FABP3, RAB27A, ADAM22, EGR1, ANO4, MATN2, DIO2, PAGE4, KCNAB1, DYNC1I1, HMGN5, CRISPLD1, PTGDS, ALDH1A2, LSAMP, CEP15, SHISA6, FILIP1L, ST6GALNAC1, ANGPTL7, TICRR, SPON1, DKK3, GGTA1, OGN, PGM5, CKS2, MYL9, ANGPTL1, SH3BGRL, CCN2, NEFH, RSPO2, CNTN1, GZMA, KRT5, ANXA3, COL11A1, VCAM1, TENM2, ANO5, SLC4A4, RHEX, GRP, SV2B, CHODL, FHL2, CNN1, SYNM, MYH11, VWA5A, SYNPO2, AQP11, FOS, FCER1A, PID1, HDC, SMAD9, CYP3A5, VGLL3, LUM, LGALS2, CHRDL1, EPHA3, RGN, ODAD2, IBSP, ZNF365, DEFA3, DMD, CRYM, COL2A1, GPM6B, PTTG1, SRARP, GBP1, MYOT, SRD5A2, IL33, COL4A3, ASB5, LUZP2, LYZ, SFRP4, CD69, COL4A6, MME, GJC3, MYLK, DDIT4L, TSPAN8, PLA2G2A, IL1B, SLC26A4, CAV1, TCF21, CPED1, LIX1, HACD1, CCPG1, ANGPT1, SEMA3D, CELF2, EGR3, FOXF1, NELL1, UBD, MAOB, SELE, SSPN, ZNF655, ECM2, SPARCL1, CLEC10A, CLIC6, CCBE1, VIT, HLF, TRPM8, COL13A1, ANO7, TP63, KRT23, KIAA1210, TPM1, MMP7, ENTREP1, SEMA3C, RNLS, HP, CXCL9, UBE2C, SPP1, EYA1, PDGFC, EDNRA, CPA6, DPP4, GLB1L3, CCN1, LRCH2, COL1A1, UNC5D, LMO3, CCR2, PRTFDC1, HACD4, EGR2, FAM3B, RIC3, PARM1, RNF175, TMEM35A
